Paper: PMC9838009
Source: Rummagene, which extracts columns of genes from supplementary tables. Genes are given as human symbols even where the study used another organism, and not in the table's order.

Column: 12876_2023_2647_MOESM2_ESM.docx-1-Table_S6_Genes_related_to_E_coli_supernatants_identified_in_microarray_analysis
Caption: In this study, we evaluated 1**2**  Additional file 2. Table S1. Clinical isolates and Standard isolates of Enterobacteriaceae used in this study. Table S2. Primer sequences for qPCR
Genes (48): JUN BCL3 SOCS3 BMP8B IL10RA MAP2K6 TXNIP MAP2K3 GDF15 INHBA P2RX7 JAG1 CXCL8 IL15RA CXCL2 IFNAR2 IL11 IL32 IL1B ICAM1 BMP2 IL6 NGFR CD40 BIRC3 TNFRSF1B OSMR CSF2 IL1RAP CCL20 TNFAIP3 NOD2 MAP2K4 IL2RB BMP6 CXCL3 NLRP3 JUNB CXCL1 BIRC2 IL24 ERBIN BMP8A IL1A EDA CCL27 MMP9 IFNAR1
